Paper: PMC6218404
Source: Rummagene, which extracts columns of genes from supplementary tables. Genes are given as human symbols even where the study used another organism, and not in the table's order.

Column: Table_1.DOCX-1-ABL1
Caption: performed in clinical laboratory of the First Affiliated Hospital of Henan University (Supplementary Table **S1**)  Click here for additional data file
Genes (9): CDH1 CYP19A1 DPYD ERBB4 GNAS KDR PTPN11 SRC TYMS

Column: Table_1.DOCX-1-AKT1
Caption: performed in clinical laboratory of the First Affiliated Hospital of Henan University (Supplementary Table **S1**)  Click here for additional data file
Genes (11): CSF1R CYP1B1 ERCC1 FBXW7 HNF1A KIT MTHFR NOTCH1 RB1 STK11 UGT1A1

Column: Table_1.DOCX-1-ALK
Caption: performed in clinical laboratory of the First Affiliated Hospital of Henan University (Supplementary Table **S1**)  Click here for additional data file
Genes (9): CTNNB1 CYP2C19 ERCC2 FGFR1 HRAS NQO1 RET TP53 XRCC1

Column: Table_1.DOCX-1-APC
Caption: performed in clinical laboratory of the First Affiliated Hospital of Henan University (Supplementary Table **S1**)  Click here for additional data file
Genes (10): CYP2C8 DDR2 FGFR2 GSTT1 IDH1 MAP2K1 PDGFRA PON1 SMAD4 TSC1

Column: Table_1.DOCX-1-ATM
Caption: performed in clinical laboratory of the First Affiliated Hospital of Henan University (Supplementary Table **S1**)  Click here for additional data file
Genes (10): CYP2C9 EGFR FGFR3 JAK2 MDM4 MET PIK3CA SLC22A12 SMARCB1 VHL

Column: Table_1.DOCX-1-BRAF
Caption: performed in clinical laboratory of the First Affiliated Hospital of Henan University (Supplementary Table **S1**)  Click here for additional data file
Genes (9): CDA CYP2D6 ERBB2 FLT3 JAK3 MLH1 PTEN SMO TPMT
